Paper: PMC6156456
Gene lists read by software from the paper's tables and supplementary files (Rummagene). Names were converted to human gene symbols, whatever the organism studied; row order is not kept.

Column: JCMM-22-4863.nxml--Antibody
Caption: IgG (green colour). The primary antibodies used in our experiment are listed in Table **2**  Antibodies used in this reportGGNBP2SYCP3SYCP1GGNGAPDHHis‐tagFANCLβ‐ActinRAD18RAD51γ‐H2AX
Genes (8): GGN, RAD18, GAPDH, RAD51, FANCL, SYCP1, GGNBP2, SYCP3
